Paper: PMC7673323
Source: Rummagene, which extracts columns of genes from supplementary tables. Genes are given as human symbols even where the study used another organism, and not in the table's order.

Column: mmr-23-01-11663.nxml--Unnamed_1
Caption: gallbladder cancer. The top 20 upregulated genes that were identified according to FC in **Table IX**  Top 20 upregulated genes in the tumor of gallbladder cancerCEACAM5OLFM4TFAP2ACDH17VAV3CD55CPS1KRT17SERPINB5HEPHALBHMGCS2CHP2TFF1TRIM31SULF1HOXB6C15orf48GUCY1A3HIST1H2AI
Genes (13): ALB BAG1 CTSV EDN1 MCOLN3 MS4A8 MSLN NOVA1 PFKFB3 SCD TBX3 TSKU ZKSCAN1

Column: mmr-23-01-11663.nxml--Gene_symbol
Genes (20): ALB CD55 CDH17 CEACAM5 CHP2 COXFA4L3 CPS1 GUCY1A1 H2AC13 HEPH HMGCS2 HOXB6 KRT17 OLFM4 SERPINB5 SULF1 TFAP2A TFF1 TRIM31 VAV3
